Source: Rummagene, which extracts columns of genes from supplementary tables. Genes are given as human symbols even where the study used another organism, and not in the table's order.

Genes (6): ASGR1, FAH, HGD, FGA, TF, AGT
Column: pone.0134995.s004.docx-0-Gene
Caption: was used for gene expression analysis of hepatocyte markers using PrimeTime assay primers (IDT; **S2 Table**)  PrimeTime assays for Taqman based qRT-PCR analysis of hepatocyte markers.Catalogue number for each assay is listed. Assays were purchased from IDT.(DOCX)  Click here for additional data file

Paper: PMC4539221
